Source: Rummagene, which extracts columns of genes from supplementary tables. Genes are given as human symbols even where the study used another organism, and not in the table's order.

Genes (702): AAK1 ABI1 ABI3 ABLIM1 ACAP1 ACAP2 ACP1 ACTG1 ACTR2 ACTR3 ADAM10 ADAM8 ADAR ADD1 ADD3 ADGRG1 ADRB2 ADRM1 AGTRAP AHNAK AKAP13 AKNA AKR1C3 ALOX5AP ANKRD12 ANTKMT ANXA1 ANXA11 ANXA2 ANXA6 AP2S1 APMAP APOBEC3G APOL6 ARAP2 AREG ARHGAP25 ARHGAP30 ARHGAP9 ARHGEF1 ARHGEF3 ARIH2 ARL4C ARL5A ARL6IP5 ARPC1B ARPC2 ARPC5 ARPC5L ARRB2 ATF6B ATF7IP ATM ATP2B4 ATP5MC1 ATP5PB B2M BAX BAZ1A BCAS2 BCL2L1 BHLHE40 BIN1 BIN2 BPTF BSG BTF3 BTG1 BTG2 BTN3A2 C12orf75 C1orf162 C1orf21 CACYBP CALM1 CAP1 CAPG CAPN12 CAPN2 CAPZA1 CAPZB CARD16 CASP8 CAST CBLB CCDC107 CCL5 CCND2 CCND3 CCNH CD160 CD164 CD2 CD244 CD247 CD300A CD38 CD3E CD44 CD47 CD52 CD53 CD63 CD69 CD7 CD8A CD9 CD96 CDC42 CDC42EP3 CDC42SE1 CDK2AP2 CELF2 CEP78 CFL1 CIAO1 CISD3 CITED2 CKLF CLEC2B CLIC3 CLTA CMC1 CNN2 COMMD6 COTL1 COX17 COX6A1 CSK CSRNP1 CST7 CTSA CTSC CTSS CX3CR1 CXCR3 CXCR4 CYB5B CYBA CYBC1 CYC1 CYFIP2 CYRIB CYTH1 DBI DBNL DCAF7 DDOST DDX17 DDX24 DDX39A DDX3X DDX46 DECR1 DENND2D DERL1 DHRS7 DIAPH1 DIP2A DNAJA1 DNAJB1 DNAJC8 DOCK8 DOK2 DSTN DUSP1 DUSP2 EEF1B2 EFHD2 EGR1 EIF1AX EIF3E EIF4A3 ELF1 EML4 EMP3 EOMES EPB41 ETS1 EVL EZR F2R FAM107B FAM177A1 FAU FBL FBXW5 FCGR3A FCMR FCRL6 FDFT1 FERMT3 FGFBP2 FGFR1OP2 FGR FKBP11 FLI1 FLNA FOS FOSB G3BP2 G6PD GABARAPL1 GADD45B GAPDH GATA3 GCC2 GIMAP1 GIMAP4 GIMAP5 GIMAP6 GIMAP7 GLG1 GLIPR2 GLRX GNAI2 GNAS GNB2 GNG2 GNLY GNPTAB GOLGA4 GOLGA7 GPATCH8 GPI GPR65 GPSM3 GPX4 GSAP GSTP1 GYPC GZMA GZMB GZMH GZMK GZMM H2AX HAVCR2 HDDC2 HERPUD1 HERPUD2 HINT1 HLA-B HLA-C HLA-E HLA-F HMGB2 HMGN1 HMOX2 HNRNPF HSH2D HSP90AB1 HSP90B1 HSPA1A HSPA1B HSPA6 HSPB1 HSPD1 HSPE1 HSPH1 ICAM2 IDS IER2 IFITM1 IFITM2 IFITM3 IFNG IFRD1 IGFBP7 IKZF1 IKZF3 IL10RA IL2RB IL2RG IMP3 INPP5D IQGAP1 IQGAP2 IRAK4 IRF1 ISG15 ISG20 ITGA4 ITGAE ITGAL ITGAM ITGB1 ITGB2 ITGB7 ITK ITM2A ITM2C ITSN2 IVNS1ABP JAK1 JAZF1 JUN JUNB KCNAB2 KDELR2 KDM5A KIF2A KLF2 KLRB1 KLRC1 KLRC3 KLRF1 KPNB1 KRT81 KRT86 LAIR1 LAMP1 LASP1 LAT LAT2 LBH LBR LCP2 LDHA LEPROTL1 LGALS1 LIMD2 LITAF LNPEP LPXN LRP10 LRRFIP1 LSM2 LTB LUC7L3 LYAR LYN LYST M6PR MAP1LC3B MAPRE2 MAT2B MATK MAX MBP MCTP2 MED15 METTL26 METTL9 MGAT1 MGAT4A MIEN1 MIF MOB1A MPC2 MPG MRPS6 MSN MT-ND1 MT-ND2 MT2A MTPN MTSS1 MYDGF MYL12A MYO1F MYO1G NAPA NBEAL1 NCR3 NDUFA12 NDUFB2 NDUFB7 NDUFS8 NEDD9 NFATC2 NFATC3 NFKBIZ NHERF1 NHP2 NKG7 NOP58 NOSIP NR3C1 NR4A2 NRBP1 NRDC NUCB1 OCIAD2 OS9 OSBPL5 OSBPL8 OTUB1 OXNAD1 P4HB PABPC1 PARP8 PCBP1 PCSK7 PDCD4 PDIA3 PDLIM2 PEBP1 PFN1 PGAM1 PGK1 PHYKPL PIK3IP1 PIK3R1 PIM2 PKM PLAAT4 PLAC8 PLEK PLEKHA1 PLEKHF1 PLP2 PMAIP1 POLR2A POLR3GL PPDPF PPIA PPM1G PPP1CA PPP1R15A PPP1R18 PPP1R2 PPP2R5C PPP3CC PPP4C PRDM1 PRDX1 PRDX6 PRF1 PRKCH PRMT2 PRPF38B PRSS23 PSAP PSMA6 PSMB10 PSMB8 PSMB9 PSTPIP1 PTGDR PTGDS PTGER2 PTGER4 PTMA PTPN22 PTPN4 PTPN7 PTPRC PTPRE PXN PYCARD PYHIN1 RAB29 RAB37 RAB5IF RAB6A RAB7A RAB8A RAB9A RAC1 RAC2 RALY RAP1B RASA3 RASGRP2 RASSF1 RASSF5 RBL2 RBX1 RGCC RGS1 RGS19 RHOB RHOF RHOG RHOH RIPOR2 RNF115 RNF149 RNF166 RNF167 RNF213 RO60 ROCK1 RORA RPA2 RPL10 RPL10A RPL11 RPL13 RPL15 RPL18 RPL18A RPL19 RPL22L1 RPL23A RPL24 RPL28 RPL29 RPL30 RPL32 RPL34 RPL35 RPL35A RPL36 RPL39 RPL41 RPL5 RPL7A RPL8 RPL9 RPLP0 RPLP1 RPLP2 RPN1 RPS12 RPS13 RPS14 RPS15 RPS15A RPS16 RPS18 RPS19 RPS21 RPS23 RPS24 RPS25 RPS26 RPS27 RPS27A RPS28 RPS3 RPS3A RPS4X RPS4Y1 RPS5 RPS6KA1 RPS7 RPS8 RPS9 RSBN1L RSL1D1 RTN4 RUNX3 S100A11 S100A4 S100A6 S1PR5 SAMD3 SAMHD1 SARAF SASH3 SCAF11 SCAMP2 SCML4 SCP2 SDF4 SELENOH SELENOT SELPLG SERINC3 SERPINB1 SERTAD1 SESN1 SETX SF3B2 SH2D1A SH2D1B SH2D2A SH3BGRL3 SH3BP5 SH3GLB1 SH3KBP1 SHFL SHISA5 SIGIRR SIVA1 SLA2 SLC25A39 SLC2A3 SLC44A2 SLC75A1 SMDT1 SNRPB SNRPD2 SNX6 SOCS1 SORL1 SPCS3 SPN SPOCK2 SPON2 SPSB3 SRGN SRI SRPK2 SRSF2 SRSF4 SRSF7 SSH2 ST3GAL1 STAT4 STK10 STK17A STK17B STK38 STX8 SUN2 SUPT4H1 SYNE1 SYNE2 SYNRG SYTL1 SYTL3 TADA3 TAOK3 TAP1 TBC1D10C TBCB TBX21 TC2N TCF25 TCIRG1 TECR TES TEX264 TFDP2 TGFBR3 TGOLN2 TIGIT TLE5 TLN1 TMBIM1 TMBIM6 TMC8 TMED9 TMEM14B TMEM243 TMEM50A TMEM9B TMIGD2 TMOD3 TMSB10 TMSB4X TMX4 TNFAIP3 TNFRSF14 TNFRSF18 TNFRSF1A TNFRSF1B TOMM7 TOX TPM3 TPM4 TPST2 TPT1 TRAF3IP3 TRIM22 TRMT112 TSC22D4 TSPAN14 TSPAN32 TSPO TSTD1 TTC38 TUBA1A TUBA4A TUBB4B TXN TXNIP UBAC2 UBC UBE2E3 UCP2 UHMK1 UPP1 UQCRFS1 UTRN VASP VDAC1 VDAC3 VIM VPS51 VSIR WAS WASF2 WDR1 XBP1 XCL1 XCL2 YPEL5 YWHAB YWHAQ YWHAZ ZAP70 ZEB2 ZFAND5 ZFP36 ZFP36L1 ZFP36L2 ZNF207 ZNF683
Column: mmc1.xlsx-Table_S1_Diff_gene_expression-Unnamed_0

Paper: PMC11783098
